Paper: PMC5025555 (part 12 of 25)
Source: Rummagene, which extracts columns of genes from supplementary tables. Genes are given as human symbols even where the study used another organism, and not in the table's order.

Column: 12864_2016_3077_MOESM2_ESM.xlsx-Sheet_S5-Unnamed_74
Genes (519): ABT1, ADAM8, ADNP, ADNP2, AFF4, AHR, ANKRD1, APBB2, APEX1, ARHGAP35, ARHGEF2, ARID5A, ARID5B, ARRB1, ARRB2, ASH1L, ASPSCR1, ATF1, ATF3, ATF4, ATF6, ATF7IP, BACH1, BACH2, BARHL1, BATF3, BAZ1B, BAZ2A, BCL10, BCL3, BCL6, BCLAF1, BCOR, BHLHE40, BIRC2, BRD3, BRF2, BTG2, CARD8, CAVIN1, CBX5, CC2D1B, CCND1, CCND2, CCND3, CD19, CD36, CDCA4, CDCA7L, CDK9, CDKN2A, CDYL, CEBPB, CEBPD, CEP162, CERS2, CERS4, CERS5, CFLAR, CHD4, CITED2, CLU, CMIP, CNOT7, CNOT8, CREB3, CREB3L2, CREB3L4, CREBBP, CREBL2, CREBRF, CREM, CRTC3, CRY1, CSNK2A1, CSRNP1, CTBP1, CTDP1, CTNNB1, CTNND1, CUX1, CYTL1, DAP, DBP, DBX1, DDX3X, DEAF1, DHX9, DIDO1, DLX2, DMRT1, DMRTA1, DYNC2I1, E2F1, E2F3, EBF3, EEF1A1, EGLN1, EGR1, EGR3, ELF1, ELF2, ELK3, ELK4, ELOA, ENO1, EPAS1, ERCC4, ERG, ESRRA, ETS2, ETV1, ETV2, ETV6, FBXW7, FLNA, FOS, FOSB, FOSL2, FOXC1, FOXC2, FOXF1, FOXJ2, FOXK2, FOXL1, FOXO1, FOXO3, FOXO4, FOXP1, FOXP2, FZD4, GABPB1, GATA2, GATA3, GATA6, GBX2, GLI1, GLIS3, GPBP1, GSK3B, GTF2A1, GTF2B, GTF2H1, GTF2H5, GTF2IRD1, HBP1, HCFC1, HCLS1, HDAC5, HDAC7, HDAC9, HES1, HES2, HES4, HEY1, HHEX, HIC1, HIF3A, HIPK1, HIVEP1, HIVEP2, HLX, HMBOX1, HMG20A, HMGA2, HMGB1, HMOX1, HNRNPD, HNRNPK, HOXA11, HOXA2, HOXA3, HOXA4, HOXB1, HOXB7, HOXB9, HOXD1, HOXD8, HRAS, HSF1, HSF4, HTT, ICAM1, ID1, ID2, ID3, IKBKB, IL1B, IRAG1, IRAK3, IRF1, IRF2, IRF7, ISL2, IVNS1ABP, IWS1, JUN, JUNB, JUND, JUP, KAT2B, KAT5, KAT6A, KCTD15, KDM3A, KDM5B, KIRREL1, KLF10, KLF11, KLF12, KLF13, KLF15, KLF16, KLF2, KLF4, KLF6, KLF7, KLF9, KRAS, LBX2, LCOR, LDB1, LDB2, LHX2, LMO4, LZTR1, MAF, MAFB, MAFF, MAFK, MAMSTR, MAP3K10, MAPK11, MAPK3, MAPK7, MAPK8, MAZ, MDFI, MDFIC, MECOM, MED13, MEF2C, MEF2D, MEIS2, MEOX2, METTL21A, MID1, MIS18BP1, MKKS, MLX, MMP14, MNT, MORF4L2, MRPL36, MSL3, MSRB2, MTA2, MTF2, MXI1, MYC, MYCN, MYNN, NACC2, NANOGP8, NCOA6, NEUROD1, NFAT5, NFATC1, NFATC2, NFATC4, NFE2L1, NFE2L3, NFIA, NFIB, NFIC, NFIL3, NFKB1, NFKB2, NFKBIA, NFKBID, NFKBIE, NFKBIZ, NFYA, NFYC, NKX2-6, NLK, NOCT, NOTCH1, NPAS2, NR1D1, NR1H2, NR2C1, NR2C2, NR2F1, NR2F2, NR3C1, NR3C2, NR4A2, NR4A3, NR6A1, NTHL1, OCA2, ORAI1, ORC6, OSR1, OTULIN, PARD6A, PATZ1, PAX3, PAX6, PDGFC, PDLIM1, PELI1, PER1, PER2, PFDN1, PHC2, PHF1, PHF20, PIAS4, PKNOX1, PLPP3, POGZ, POLR1G, POU3F2, POU5F1B, POU6F1, PPARD, PPARGC1B, PPP1R13L, PRCC, PRKAA1, PRKCD, PRKCE, PRKCH, PRKD2, PRMT2, PRNP, PROX1, PSMA7, PTCH1, PTEN, PTTG1IP, RARA, RARG, RB1, RBFOX2, RCOR1, RCOR2, REL, RELA, RELT, RERE, REST, RFX1, RFX3, RFX8, RGCC, RIPK2, RNF10, RNF19A, RNF4, RPS3, RPS6KA1, RPTOR, RREB1, RXRA, SATB2, SCARF1, SCMH1, SETD6, SF1, SGK1, SHH, SIAH1, SIK1, SIM1, SIN3A, SIRT6, SIX4, SIX5, SKOR1, SLC2A4RG, SMAD2, SMAD3, SMAD6, SMAD7, SNAI1, SNAI2, SNAPC2, SOX12, SOX17, SOX2, SOX21, SOX4, SP1, SP100, SP3, SP4, SRCAP, SREBF1, SREBF2, SRF, STAT3, SUB1, TACC1, TACC3, TADA2A, TADA2B, TAF10, TAF4, TAF6L, TAL1, TBK1, TBL1X, TBPL1, TBX1, TBX18, TCF25, TCF4, TCF7L2, TCFL5, TEAD1, TEAD2, TEAD3, TEAD4, TEF, TFAP4, TFB1M, TFEB, TGFBR3, TGIF1, THBS1, TICAM1, TLE1, TLE4, TLR4, TLR9, TNFAIP3, TNFRSF11A, TNFRSF4, TNFSF18, TNFSF4, TRAF1, TRAF2, TRAF3, TRIB1, TRIB2, TRIM13, TRIM25, TRIM28, TRIM38, TRIM62, TRIM8, TSC22D2, TSC22D3, TSC22D4, TSHZ1, TSHZ2, TULP4, TUT4, TWIST2, TXN, UBC, UBE2I, UBE2N, UBP1, UBR5, UBTF, URI1, USF2, VEGFA, VEZF1, WNT2, WNT5A, WWTR1, XPO1, YAP1, YBX1, YEATS4, YWHAZ, YY1, ZBTB16, ZBTB17, ZBTB25, ZBTB38, ZBTB4, ZC3H12A, ZC3H8, ZEB1, ZFAT, ZFHX3, ZFHX4, ZFP36L1, ZFP36L2, ZFPM1, ZFPM2, ZHX2, ZKSCAN5, ZMYM2, ZMYND8, ZNF217, ZNF251, ZNF274, ZNF280D, ZNF292, ZNF311, ZNF345, ZNF367, ZNF436, ZNF438, ZNF461, ZNF518B, ZNF521, ZNF623, ZNF668, ZNF789, ZXDA, ZXDC

Column: 12864_2016_3077_MOESM2_ESM.xlsx-Sheet_S5-Unnamed_75
Genes (445): ABT1, ADAM8, ADNP2, AFF4, AHR, ANKRD42, APBB1, APBB2, APEX1, ARHGAP35, ARHGEF2, ARID3A, ARID5A, ARID5B, ASH1L, ATF3, ATF4, ATF6, ATF7IP, ATG7, BACH1, BATF3, BAZ2A, BCL10, BCL3, BCL6, BCLAF1, BCOR, BHLHE40, BHLHE41, BIRC2, BMAL1, BNC2, BRF2, BTAF1, BTG2, CAMK1D, CARD8, CBX5, CCND1, CCND2, CCND3, CD19, CD34, CD36, CDCA4, CDCA7L, CDK1, CDK5, CDK9, CDKN2A, CDYL, CEBPB, CEBPD, CEP162, CERS5, CFLAR, CHD4, CITED2, CITED4, CLU, CMIP, CMKLR1, CNOT7, CREB3, CREB3L2, CREB3L4, CREB5, CREBBP, CREM, CRTC1, CRTC3, CRY1, CSRNP1, CTBP1, CTDP1, CTNNBIP1, CTNND1, CUX1, DACH1, DBX1, DDX3X, DEDD, DLX2, DOT1L, DYRK2, E2F3, EEF1A1, EGLN1, EGR1, ELF1, ELF2, ELK3, ENO1, ENY2, EPAS1, EPHA5, ERG, ESRRA, ETS1, ETS2, ETV1, ETV3, ETV5, ETV6, EVX1, EYA3, FBXW7, FLNA, FOS, FOSB, FOSL2, FOXA2, FOXC1, FOXC2, FOXF1, FOXJ2, FOXK2, FOXL1, FOXN3, FOXO1, FOXO3, FOXP1, FOXS1, FZD4, GABPB1, GATA2, GATAD2A, GBX2, GLI1, GLI3, GLIS2, GLIS3, GPBP1, GPX3, GRHL1, GSK3B, GTF2A1, GTF2H1, GTF2H5, GTF2IRD1, GTF3C1, HBP1, HCFC1, HDAC5, HDAC7, HDAC9, HES1, HES4, HEY1, HHEX, HIC1, HIF1A, HIF3A, HIPK2, HIVEP1, HIVEP2, HIVEP3, HLX, HMG20A, HMGA2, HMGB1, HMOX1, HNF1B, HNRNPD, HOXA2, HOXA4, HOXA6, HOXB1, HOXB2, HOXB4, HOXB7, HSF1, HTT, ICAM1, ID1, ID2, ID3, IKBKB, IL1B, IL6, IRAG1, IRF1, IRF7, IVNS1ABP, JUN, JUNB, JUND, JUP, KAT2B, KAT5, KAT6A, KAT6B, KDM3A, KLF10, KLF13, KLF16, KLF2, KLF4, KLF6, KLF7, KLF9, LBX2, LCOR, LDB1, LIF, LMO4, MAFF, MAFK, MALT1, MAMSTR, MAP3K13, MAPK11, MAPK3, MAX, MAZ, MECOM, MED30, MEF2C, MEF2D, MEIS1, MEIS2, MGA, MID1, MNT, MRPL36, MSRB2, MTPN, MXI1, MYC, MYNN, NAB2, NANOGP8, NEUROD1, NFATC1, NFATC2, NFATC3, NFE2L1, NFE2L3, NFIA, NFIB, NFIL3, NFKB1, NFKB2, NFKBIA, NFKBIE, NFYC, NGF, NKX2-6, NLK, NLRC5, NOCT, NOD1, NOTCH1, NPAS2, NR1D1, NR2C1, NR2C2, NR2F1, NR2F2, NR2F6, NR3C1, NR3C2, NR4A1, NR4A2, NR4A3, NR5A2, NR6A1, NTRK1, ORAI1, ORC6, OTULIN, PARD6A, PATZ1, PAX6, PCBD1, PDGFC, PDLIM1, PELI1, PER1, PER2, PHC2, PHF20, PIAS4, PIM1, PLPP3, PMF1, POGZ, POLR1G, PPARD, PPP1R13L, PRCC, PRDM1, PRKCA, PRKD1, PRKD2, PRMT2, PRNP, PRRX1, PTCH1, PTEN, PTHLH, PTTG1, PTTG1IP, RARA, RBCK1, RBPJ, RCOR1, REL, RELT, RERE, RFX1, RFX3, RFX8, RGCC, RIPK1, RNF10, RORA, RPTOR, SALL4, SATB2, SCARF1, SF1, SHOX2, SIK1, SIM1, SIM2, SIN3A, SIRT1, SIX2, SIX5, SKOR1, SMAD2, SMAD3, SMAD4, SMAD6, SMAD7, SNAI1, SNAI2, SNAPC1, SNAPC2, SOX12, SOX21, SOX4, SP100, SP3, SPOP, SREBF1, SREBF2, SRF, STK4, SUB1, TACC1, TAF6L, TAL1, TBK1, TBPL2, TBX6, TCF25, TCF3, TCF4, TCF7L2, TEAD1, TEAD2, TEAD4, TEF, TFAP2A, TFAP4, TFB1M, TFE3, TGFB1, TGFBR3, TGIF1, TGIF2, THBS1, TICAM1, TLE1, TLR4, TNFAIP3, TNFRSF10A, TNFRSF4, TNFSF18, TNFSF4, TRAF1, TRAF3, TRAF6, TRIB1, TRIB2, TRIM22, TRIM25, TRIM38, TRIM62, TRIM8, TRPS1, TSC22D2, TSC22D4, TSHZ1, TULP4, TUT4, TWIST2, UBC, UBE2N, UBE2V1, UBTF, VEGFA, VEZF1, XBP1, XPO1, YEATS4, YWHAZ, YY1, ZBTB1, ZBTB16, ZBTB17, ZBTB35, ZBTB38, ZBTB4, ZC3H12A, ZEB2, ZFHX3, ZFHX4, ZFP36L1, ZFP36L2, ZFPM1, ZHX2, ZKSCAN5, ZMYND8, ZNF148, ZNF217, ZNF274, ZNF280D, ZNF292, ZNF302, ZNF367, ZNF384, ZNF436, ZNF438, ZNF518B, ZNF521, ZNF668, ZNF717, ZNF789, ZNF808, ZSCAN2, ZXDC

Column: 12864_2016_3077_MOESM2_ESM.xlsx-Sheet_S5-Unnamed_76
Genes (588): ABRA, ADAM8, ADNP, ADNP2, AFF1, AFF4, AHR, AKNA, ANKRD1, ANXA3, APBB2, ARHGEF2, ARID3A, ARID3B, ARID5A, ARID5B, ARRB1, ARRB2, ASH1L, ASPSCR1, ATF1, ATF2, ATF3, ATF4, ATF6, ATF7IP, BACH1, BACH2, BARHL1, BATF3, BAZ2A, BCL10, BCL3, BCL6, BCLAF1, BCOR, BHLHE40, BIRC2, BMAL1, BMAL2, BNC2, BRD3, BTAF1, BTG2, CACTIN, CAMK1D, CARD8, CBFA2T2, CBX5, CCND1, CCND2, CCND3, CD19, CD34, CD36, CDCA4, CDCA7L, CDK5, CDK9, CDKN2A, CDX1, CDYL, CEBPB, CEBPD, CEBPG, CEP162, CERS2, CERS5, CFLAR, CHD4, CITED2, CLU, CMIP, CREB5, CREBBP, CREBRF, CREM, CRTC2, CRTC3, CRY1, CSNK2A1, CSRNP1, CTBP1, CTCF, CTDP1, CTNND1, CUX1, CYTL1, DAP, DBP, DBX1, DDX3X, DEAF1, DHX9, DIDO1, DLX2, DMRTA1, DMRTA2, DMTF1, DR1, DYNC2I1, DYRK2, E2F1, E2F3, EBF1, EBF4, EEF1A1, EGLN1, EGR1, EGR3, ELF1, ELF2, ELF4, ELK3, ELK4, ELOA, ENO1, EPAS1, ERC1, ERCC4, ERG, ETS1, ETS2, ETV1, ETV2, ETV6, FBXW7, FLNA, FOS, FOSB, FOSL2, FOXC1, FOXC2, FOXE1, FOXF1, FOXJ2, FOXK2, FOXL1, FOXO1, FOXO3, FOXP1, FOXP2, FZD4, GABPB1, GAS7, GATA2, GATA3, GATA6, GATAD2A, GBX2, GLI1, GLI4, GLIS2, GLIS3, GPBP1, GPX3, GREM1, GRHL1, GSK3B, GTF2A1, GTF2B, GTF2H1, GTF2IRD1, HCFC1, HCLS1, HDAC5, HDAC7, HDAC9, HES1, HES3, HES4, HEY1, HEY2, HHEX, HIC1, HIF3A, HIPK1, HIVEP1, HIVEP2, HIVEP3, HLX, HMBOX1, HMG20A, HMGA1, HMGA2, HMGB1, HMOX1, HNRNPD, HNRNPK, HOXA2, HOXA4, HOXA6, HOXB1, HOXB7, HOXC9, HOXD1, HOXD8, HRAS, HSF1, HTT, ID1, ID2, ID3, IKBKB, IL1B, IRF1, IRF2, IRF7, ISL2, IVNS1ABP, JMY, JUN, JUNB, JUND, JUP, KAT2B, KAT5, KAT6A, KAT6B, KAT8, KCTD15, KDM3A, KDM5B, KIRREL1, KLF10, KLF11, KLF12, KLF15, KLF16, KLF2, KLF4, KLF6, KLF7, KLF9, KRAS, L3MBTL4, LCOR, LDB1, LDB2, LHX2, LMO2, LMO4, LRP8, MAD2L2, MAF, MAFB, MAFF, MAFG, MAFK, MAMSTR, MAPK11, MAPK3, MAPK7, MAPK8, MAPK9, MAZ, MDFIC, MECOM, MED30, MEF2C, MEF2D, MEIS1, MEIS2, MEOX2, MET, METTL21A, MGA, MID1, MID2, MIS18BP1, MKKS, MLX, MNT, MORF4L2, MRPL36, MSL3, MSRB2, MTA2, MTDH, MXI1, MYBL2, MYC, MYCN, MYNN, NAB1, NAB2, NACC2, NANOGP8, NCOA6, NEUROD1, NFATC1, NFATC2, NFATC3, NFATC4, NFE2L1, NFE2L2, NFE2L3, NFIA, NFIB, NFIC, NFIL3, NFIX, NFKB1, NFKB2, NFKBIA, NFKBID, NFKBIE, NFYA, NFYC, NGF, NKX2-6, NKX6-3, NLK, NLRC5, NOCT, NOD1, NOD2, NOTCH1, NPAS2, NPM1, NR1D1, NR1H2, NR2C1, NR2C2, NR2F1, NR3C1, NR3C2, NR4A2, NR4A3, NR5A2, NR6A1, NTHL1, ORAI1, ORC6, OSR1, OTULIN, PARD6A, PATZ1, PAX3, PAX6, PBX3, PCBD1, PDGFC, PDLIM1, PELI1, PER1, PER2, PFDN1, PHC2, PHF1, PHF20, PIAS4, PIM1, PKD1, PKNOX1, PLAG1, PLPP3, PLSCR1, PML, POGZ, POLR1G, POU3F2, POU4F1, POU5F1B, PPARD, PPARGC1B, PPP1R13L, PRCC, PRDM1, PRKCA, PRKCD, PRKCE, PRKCH, PRKCZ, PRKD2, PRMT2, PRNP, PROX1, PSMA6, PTCH1, PTTG1IP, RAB17, RARA, RARG, RASSF1, RB1CC1, RBFOX2, RCOR1, REL, RELA, RELB, RELT, RERE, REST, RFX1, RFX4, RFX8, RGCC, RIPK2, RNF19A, RNF4, RORA, RPS27A, RPS3, RPS6KA5, RREB1, RUNX1T1, RXRA, SALL4, SCARF1, SDCBP, SF1, SGK1, SHH, SIAH1, SIK1, SIM1, SIN3A, SIRT1, SIRT6, SIX2, SIX5, SKOR1, SMAD2, SMAD3, SMAD6, SMAD7, SNAI1, SNAI2, SOX12, SOX17, SOX21, SOX30, SOX4, SOX5, SOX6, SOX7, SOX8, SP100, SP2, SP3, SP4, SP7, SPEN, SRCAP, SREBF1, SREBF2, SRF, STAT5B, STRN3, SUB1, SUPT3H, SUPT4H1, TACC1, TADA2A, TADA2B, TAF10, TAF12, TAF4, TAF6L, TAL1, TAX1BP1, TBK1, TBL1X, TBPL1, TBX1, TBX18, TCEA2, TCF12, TCF20, TCF24, TCF25, TCF3, TCF4, TCF7L2, TCFL5, TEAD1, TEAD2, TEAD4, TEF, TFAP4, TFB1M, TFCP2L1, TFEB, TGFB1, TGFBR3, TGIF1, THBS1, TICAM1, TLE1, TLE4, TLR4, TNFAIP3, TNFRSF10A, TNFRSF11A, TNFRSF4, TNFSF18, TNFSF4, TONSL, TP53, TRADD, TRAF2, TRAF3, TRIB1, TRIB2, TRIM13, TRIM22, TRIM25, TRIM27, TRIM28, TRIM62, TRIM8, TSC22D1, TSC22D2, TSC22D3, TSHZ1, TSHZ2, TTC8, TULP4, TWIST2, TXN, UBB, UBC, UBE2N, UBE2V1, UBR5, UBTF, USF2, VEGFA, VEZF1, WFS1, WNT1, WNT2, WWTR1, XPO1, YBX1, YEATS4, YWHAZ, YY1, ZBTB1, ZBTB16, ZBTB20, ZBTB35, ZBTB38, ZBTB4, ZBTB48, ZC3H12A, ZC3H8, ZEB1, ZEB2, ZFAT, ZFHX3, ZFHX4, ZFP36L1, ZFP36L2, ZFPM1, ZFPM2, ZHX2, ZKSCAN5, ZMYND8, ZNF205, ZNF217, ZNF225, ZNF251, ZNF274, ZNF280D, ZNF292, ZNF302, ZNF311, ZNF345, ZNF367, ZNF423, ZNF436, ZNF438, ZNF461, ZNF488, ZNF496, ZNF518B, ZNF521, ZNF576, ZNF630, ZNF639, ZNF668, ZNF696, ZNF789, ZSCAN22, ZXDA, ZXDC

Column: 12864_2016_3077_MOESM2_ESM.xlsx-Sheet_S5-Unnamed_77
Genes (636): ABRA, ABT1, ADAM8, ADD1, ADNP, ADNP2, AEBP1, AFF1, AFF4, AHR, AIM2, AKNA, ALX1, ANXA3, APBB2, ARHGEF2, ARID3A, ARID5A, ARID5B, ARNT2, ATF3, ATF4, ATF7IP, ATF7IP2, ATG7, BACH1, BACH2, BATF3, BAZ1B, BAZ2A, BBS10, BCL10, BCL3, BCL6, BCLAF1, BCOR, BEX1, BHLHE40, BHLHE41, BIRC2, BMAL1, BMAL2, BMP7, BMPR1A, BNC1, BNC2, BRD3, BRF2, BTAF1, CAMK1D, CAMK1G, CBFB, CBX5, CCNA1, CCND1, CCND2, CCND3, CD34, CD36, CDCA4, CDCA7L, CDK5, CDKN2A, CEBPB, CEBPD, CEP162, CERS5, CFLAR, CHD4, CITED2, CITED4, CLU, CMIP, CNOT7, COMMD6, CREB3L1, CREB3L2, CREB3L4, CREB5, CREBBP, CREBRF, CREM, CRY1, CRY2, CSRNP1, CTCF, CTDP1, CTNNB1, CTNND1, DAB2IP, DACH1, DACT1, DAP, DBP, DBX1, DCSTAMP, DDR2, DDX3X, DEDD2, DHX9, DIDO1, DLX2, DMRTB1, DPF1, DROSHA, DYRK2, E2F1, E2F3, E2F5, E2F7, EBF1, EDA2R, EEF1A1, EGR1, EGR2, EGR3, EHF, ELF1, ELF2, ELF4, ELK3, ELK4, ELOA, ENO1, ENPP2, EP300, EPAS1, EPHA5, ERCC4, ESR1, ESX1, ETS1, ETS2, ETV1, ETV2, ETV3, ETV6, EYA3, FBXW7, FERD3L, FLNA, FOS, FOSB, FOSL1, FOSL2, FOXC1, FOXD1, FOXD2, FOXD3, FOXF1, FOXG1, FOXJ3, FOXK2, FOXL1, FOXL2, FOXN3, FOXO1, FOXO3, FOXP1, FOXP2, FOXP4, FZD1, FZD2, GABPB1, GAS6, GAS7, GATA2, GATA3, GATAD2A, GBX2, GFI1, GLI1, GLI2, GLI3, GLI4, GLIS2, GLIS3, GPBP1, GPBP1L1, GREM1, GSK3B, GTF2A1, GTF2B, GTF2H1, GTF2H5, GTF2IRD1, GTF3C1, HAND2, HBP1, HCFC1, HDAC2, HDAC5, HDAC7, HDAC9, HES1, HES4, HESX1, HEY1, HEY2, HHEX, HIC1, HIF1A, HIF3A, HIVEP1, HIVEP2, HIVEP3, HMG20A, HMGA2, HMGB1, HMGB2, HMGN3, HMOX1, HNRNPD, HNRNPK, HOXB1, HSF1, HTT, ICAM1, ID1, ID2, ID3, IKBKB, IL6, IRAG1, IRF1, IRF2, IRF4, IRF8, IRF9, IRX2, IVNS1ABP, IWS1, JMY, JUN, JUNB, JUND, JUP, KAT2B, KAT5, KAT6A, KAT6B, KCTD1, KDM3A, KLF10, KLF12, KLF13, KLF14, KLF15, KLF16, KLF2, KLF4, KLF6, KLF7, KLF9, KRAS, LBX2, LCOR, LDB1, LDB2, LHX1, LIF, LMO2, LMO4, LRP8, LZTFL1, LZTR1, LZTS1, MACROH2A1, MAF, MAFB, MAFF, MAFK, MALT1, MAMSTR, MAP3K13, MAP3K7, MAPK1, MAPK10, MAPK11, MAPK3, MAPK7, MAX, MAZ, MECOM, MECP2, MED30, MEF2C, MEF2D, MEIS1, MEIS2, MET, METTL21A, MGA, MID1, MIS18BP1, MKKS, MLX, MMP14, MNT, MORF4L2, MRPL36, MRTFA, MSC, MSRB2, MSX2, MTDH, MXI1, MYB, MYC, MYNN, NAA15, NAB1, NCOA6, NCOR1, NEUROD1, NFAT5, NFATC1, NFATC2, NFATC4, NFE2L1, NFE2L2, NFE2L3, NFIA, NFIB, NFIC, NFIL3, NFIX, NFKB1, NFKB2, NFKBIA, NFKBID, NFKBIE, NFKBIZ, NFX1, NFYA, NFYC, NGF, NKX2-4, NKX2-6, NKX6-3, NLRC5, NOCT, NOD1, NOTCH2, NPAS1, NPAS2, NPM1, NR1D1, NR1H2, NR2C1, NR2F1, NR2F2, NR3C1, NR3C2, NR4A2, NR4A3, NR5A2, NR6A1, NTRK1, ORAI1, ORAI3, OSR1, OTX1, PARD6A, PARP1, PATZ1, PAX6, PAX8, PBX3, PCGF2, PDGFC, PDLIM1, PELI1, PELP1, PER1, PER2, PFDN1, PHC2, PHF20, PHOX2A, PHTF1, PHTF2, PIAS4, PIM1, PITX2, PITX3, PKD1, PKD2, PKNOX1, PLPP3, PMF1, POU2F1, POU3F2, POU5F1B, PPARGC1B, PPP1R13L, PRCC, PRDM1, PRDM2, PRKAA1, PRKCA, PRKCH, PRKD2, PRMT2, PRNP, PRRX1, PRRX2, PSMA6, PTCH1, PTGIS, PTHLH, PTTG1, PTTG1IP, RAB23, RAF1, RARA, RBBP8, RBFOX2, RBPJ, RCOR1, REL, RELB, RELT, RERE, RFX5, RFX8, RGCC, RIGI, RIPK1, RNF10, RNF31, RORA, RPS27A, RREB1, RUNX2, RUNX3, RXRA, SALL4, SDCBP, SF1, SGK1, SIAH1, SIK1, SIM1, SIM2, SIN3A, SIRT1, SIX1, SIX2, SIX3, SIX5, SKOR1, SMAD2, SMAD3, SMAD5, SMAD6, SMAD7, SMARCB1, SNAI1, SNAI2, SNAI3, SNAPC1, SNAPC2, SOX11, SOX12, SOX2, SOX4, SOX6, SOX9, SP1, SP140, SP3, SPEN, SPHK1, SPOP, SPOPL, SRCAP, SREBF1, SRF, STAT1, STAT3, STAT4, STAT5A, STAT5B, STK4, STON1, SUB1, SUPT3H, TAB1, TAB2, TACC1, TADA2B, TAF4, TAF6L, TAX1BP1, TBK1, TBPL2, TBX18, TBX2, TBX20, TCEA2, TCF21, TCF4, TCF7L2, TCFL5, TEAD1, TEAD2, TEAD3, TEAD4, TEF, TFAP2A, TFAP2C, TFAP4, TFB1M, TFE3, TFEB, TGFB1, TGFBR3, TGIF1, TGIF2, THBS1, THRB, TICAM1, TLE1, TLE4, TLR4, TLR9, TMEM229A, TNFAIP3, TNFRSF10A, TNFSF11, TNFSF18, TNFSF4, TONSL, TRAF1, TRAF2, TRAF3, TRAF6, TRAPPC2, TRERF1, TRIB1, TRIB2, TRIM13, TRIM25, TRIM27, TRIM32, TRIM34, TRIM37, TRIM38, TRIM62, TRIM8, TSC22D1, TSC22D2, TSC22D3, TSHZ3, TTC8, TULP4, TWIST1, TWIST2, TXK, TXN, UBC, UBE2V1, UBTF, USF2, VDR, VEGFA, VEZF1, WNT10B, WNT5A, WWTR1, XPC, XPO1, YAF2, YAP1, YBX1, YEATS4, YWHAZ, ZBTB16, ZBTB17, ZBTB20, ZBTB25, ZBTB35, ZBTB38, ZBTB4, ZC3H12A, ZEB2, ZFAT, ZFHX3, ZFHX4, ZFP36L1, ZFP36L2, ZFP42, ZFP82, ZFPM1, ZFPM2, ZHX2, ZIC1, ZIC2, ZIC3, ZIC5, ZKSCAN5, ZMYND8, ZNF146, ZNF217, ZNF225, ZNF23, ZNF24, ZNF274, ZNF280D, ZNF292, ZNF311, ZNF384, ZNF396, ZNF398, ZNF436, ZNF438, ZNF496, ZNF518B, ZNF521, ZNF616, ZNF622, ZNF628, ZNF639, ZNF668, ZNF696, ZNF699, ZNF7, ZNF75D, ZNF808, ZNF814, ZNF83, ZNF90, ZNF92, ZSCAN22, ZXDC

Column: 12864_2016_3077_MOESM2_ESM.xlsx-Sheet_S5-Unnamed_78
Genes (447): ABT1, ADAM8, ADNP, ADNP2, AFF4, AHCTF1, ANKRD1, ANKRD42, ANXA3, APBB1, APBB2, APEX1, AR, ARHGAP35, ARID5A, ARID5B, ASH1L, ASPSCR1, ATF4, ATF7IP, ATG7, ATOH8, BACH2, BATF3, BAZ2A, BBS10, BCL10, BCL3, BCL6, BCLAF1, BCOR, BHLHE40, BIRC2, BMAL1, BNC1, BRD3, BTG2, CAMTA2, CARD8, CAVIN1, CCDC89, CCND1, CCND2, CCND3, CD19, CD34, CDCA4, CDCA7L, CDK5, CDK9, CDYL, CEBPB, CEBPD, CERS5, CFAP20, CFLAR, CITED2, CLU, CMIP, CNOT7, CREB3, CREB5, CREBBP, CREM, CRTC3, CRY1, CSNK2A1, CSRNP1, CTBP1, CTCF, CTDP1, CTNNB1, CTNND1, CUX1, DAP, DBP, DBX1, DDX3X, DLX2, DMRT1, DOT1L, E2F1, E2F3, EEF1A1, EGLN1, EGR1, EGR3, ELF1, ELF2, ELK3, ENC1, ENO1, EPAS1, ERCC4, ERG, ESRRA, ETS1, ETV2, ETV4, ETV6, FBXW7, FOS, FOSB, FOSL2, FOXC1, FOXC2, FOXI1, FOXJ2, FOXK2, FOXL1, FOXN3, FOXO1, FOXO3, FOXO6, FOXP1, FOXS1, FZD4, FZD6, GABPB1, GATA2, GATA3, GATA6, GATAD2A, GBX2, GLI3, GLIS2, GLIS3, GPBP1, GPBP1L1, GPX3, GRHL1, GRHL3, GTF2A1, GTF2B, GTF2H1, GTF2H5, HAND2, HCFC1, HDAC5, HDAC7, HDAC9, HES1, HES4, HEY1, HEY2, HHEX, HIC1, HIF1A, HIF3A, HIPK2, HIVEP1, HIVEP2, HIVEP3, HLX, HMGA2, HMGB1, HNRNPK, HOXA1, HOXB1, HOXB2, HOXB4, HTT, ICAM1, ID1, ID2, ID3, IKBKB, IL6, IRF1, IRF7, IVNS1ABP, IWS1, JUN, JUNB, JUND, JUP, KAT2B, KAT5, KCTD15, KDM3A, KIRREL1, KLF10, KLF11, KLF12, KLF13, KLF14, KLF2, KLF3, KLF4, KLF6, KLF7, KLF9, KRAS, LBX2, LCOR, LDB1, LDB2, LMO4, MAD2L2, MAFF, MAFG, MAFK, MAMSTR, MAPK3, MAPK8, MAX, MAZ, MECOM, MED13, MEF2C, MEF2D, MEIS2, METTL21A, MID1, MIS18BP1, MKKS, MLX, MNT, MRPL36, MTDH, MXI1, MYC, MYNN, MZF1, NAB1, NAB2, NANOGP8, NCOA1, NCOA6, NFATC1, NFATC2, NFATC3, NFATC4, NFE2L1, NFE2L3, NFIA, NFIB, NFIL3, NFIX, NFKB1, NFKB2, NFKBIA, NFKBIE, NFX1, NFYA, NFYC, NLK, NOCT, NOD1, NPAS2, NR1D1, NR1H2, NR2C1, NR2C2, NR2F1, NR2F6, NR3C1, NR3C2, NR4A1, NR4A2, NR4A3, NR5A2, NR6A1, NTRK1, ORAI1, ORC6, OSR1, PATZ1, PAX6, PCGF2, PDGFC, PDLIM1, PELI1, PER1, PFDN1, PHC2, PHF20, PHF8, PIDD1, PIM1, PKNOX1, PMF1, POGZ, POU5F1B, PPARD, PPP1R13L, PRCC, PRDM5, PRKAA1, PRKCE, PRKD1, PRKD2, PRMT2, PTCH1, PTEN, PTTG1, PTTG1IP, PURB, RARA, RARG, RB1CC1, RBBP8, RBFOX2, RBPJ, REL, RELA, RELB, RERE, REST, RFX1, RFX8, RGCC, RIPK1, RIPK2, RORA, RUNX1T1, SCARF1, SF1, SIK1, SIM1, SIM2, SIN3A, SIRT1, SIX4, SIX5, SKOR1, SMAD2, SMAD6, SMAD7, SOHLH2, SOX12, SOX17, SOX2, SOX21, SOX4, SP100, SP3, SP4, SPEN, SRCAP, SREBF1, SRF, STAT1, STAT3, STAT6, STK4, TACC1, TACC3, TADA2A, TAF6L, TAL1, TBK1, TBX18, TCF25, TCF4, TCF7L2, TEAD1, TEAD2, TEAD4, TEF, TFAP2A, TFAP4, TFB1M, TFEB, TGFB1, TGIF1, THBS1, TICAM1, TLE1, TLR3, TLR4, TLX1, TNFAIP3, TNFRSF10A, TNFRSF4, TNFSF18, TNFSF4, TRAF2, TRAF3, TRIB1, TRIB2, TRIM22, TRIM25, TRIM27, TRIM62, TRIM8, TSC22D1, TSC22D2, TSC22D3, TSHZ1, TSHZ3, TULP4, TWIST2, TXN, UBB, UBC, UBE2I, UBTF, USF1, USF2, VEGFA, VEZF1, WWP2, WWTR1, XBP1, YAP1, YBX1, YWHAZ, YY1, ZBTB1, ZBTB16, ZBTB20, ZBTB35, ZBTB38, ZBTB4, ZBTB48, ZC3H12A, ZEB1, ZEB2, ZFHX3, ZFP36L1, ZFP36L2, ZFPM2, ZKSCAN3, ZKSCAN5, ZMYM2, ZMYND8, ZNF146, ZNF213, ZNF217, ZNF274, ZNF280D, ZNF302, ZNF311, ZNF320, ZNF367, ZNF384, ZNF438, ZNF496, ZNF518B, ZNF521, ZNF571, ZNF623, ZNF668, ZNF696, ZNF83, ZRANB2

Column: 12864_2016_3077_MOESM2_ESM.xlsx-Sheet_S5-Unnamed_79
Genes (556): ABRA, ABT1, ADAM8, ADNP, ADNP2, AFF1, AFF4, AHR, AHRR, AIM2, AKNA, ALX4, APBB1, APBB2, AR, ARHGAP35, ARHGEF2, ARID3A, ARID3B, ARID5B, ASH1L, ATF1, ATF3, ATF4, ATF7IP, ATG7, ATOH8, BACH1, BATF3, BAZ2A, BBS10, BCL10, BCL2L1, BCL3, BCL6, BCLAF1, BCOR, BEX1, BHLHE40, BHLHE41, BIRC2, BMPR1A, BNC2, BRD3, BRF2, BTAF1, BTG2, CAVIN1, CBL, CBX5, CCDC59, CCND1, CCND2, CCND3, CD19, CDCA4, CDCA7, CDK1, CDK5, CDK9, CDKN2A, CDX1, CDYL, CEBPB, CEBPD, CFLAR, CHD4, CITED2, CITED4, CLOCK, CLU, CNOT7, CREB3, CREB3L1, CREB3L2, CREB5, CREBBP, CREM, CRTC3, CRY1, CSF3, CSRNP1, CTBP1, CTCF, CTDP1, CUX1, DACT1, DAP, DBP, DDR2, DDX3X, DEDD, DHX9, DLX2, DOT1L, DYRK2, E2F1, E2F3, EBF3, EDA2R, EEF1A1, EGLN1, EGR1, EGR2, EGR3, ELF1, ELF2, ELK3, ELK4, ENO1, EP300, EPAS1, ERCC4, ESRRA, ETS1, ETS2, ETV1, ETV2, ETV5, ETV6, EYA3, FBXW7, FIZ1, FLNA, FOS, FOSB, FOSL2, FOXA2, FOXC2, FOXD3, FOXF1, FOXJ2, FOXK1, FOXK2, FOXL1, FOXL2, FOXN2, FOXO1, FOXO3, FOXO4, FOXP1, FOXP2, FOXS1, FZD2, GABPB1, GATA2, GATA3, GATA4, GATA6, GFI1, GLI1, GLI2, GLI3, GLIS2, GLIS3, GPBP1, GPBP1L1, GPX3, GREM1, GSC, GTF2A1, GTF2H1, GTF2H5, GTF2IRD1, HAND2, HBP1, HCFC1, HCLS1, HDAC5, HDAC7, HDAC9, HES1, HES4, HEY1, HEYL, HHEX, HIC1, HIF1A, HIF3A, HIPK2, HIVEP1, HIVEP2, HIVEP3, HLX, HMG20A, HMGA1, HMGA2, HMGB1, HMGB2, HNRNPK, HOXA11, HOXA2, HOXB1, HOXB2, HOXB4, HOXB7, HSF4, HTT, ICAM1, ID1, ID2, ID3, IFI16, IKBKB, IL1B, IL33, IL6, IRAK3, IRF1, IRF7, IRX3, IVNS1ABP, JUN, JUNB, JUND, JUP, KAT2B, KAT5, KAT6A, KAT8, KCTD15, KDM3A, KDM5B, KIRREL1, KLF10, KLF11, KLF12, KLF13, KLF14, KLF16, KLF2, KLF4, KLF6, KLF7, KLF9, LCOR, LDB1, LIF, LMO3, LMO4, LMX1B, LZTS1, MAFB, MAFF, MAFK, MAMSTR, MAP3K13, MAPK10, MAPK11, MAPK3, MAPK8, MAX, MAZ, MDFI, MDFIC, MECOM, MED13, MED24, MEF2A, MEF2C, MEF2D, MEIS1, MEIS2, MESP2, MGA, MID1, MMP14, MNT, MORF4L2, MRPL36, MSC, MSL3, MSRB2, MSX2, MTDH, MTF2, MXI1, MYC, MYNN, NAB1, NAB2, NCOA6, NCOR1, NEUROD1, NFATC1, NFATC3, NFATC4, NFE2L1, NFE2L3, NFIA, NFIB, NFIC, NFIL3, NFIX, NFKB1, NFKB2, NFKBIA, NFKBID, NFKBIE, NFKBIZ, NFYC, NGF, NLK, NLRC5, NOCT, NOD1, NOD2, NPAS1, NPAS2, NR1D1, NR1H2, NR2C1, NR2C2, NR2F1, NR2F2, NR2F6, NR3C1, NR4A1, NR4A2, NR4A3, NR5A2, NR6A1, NTRK1, ORAI1, ORC6, OSR1, PARD6A, PATZ1, PAX6, PBX3, PDGFC, PDLIM1, PELI1, PER1, PER2, PFDN1, PHC2, PHF20, PIDD1, PIM1, PKD1, PKNOX1, PKNOX2, PLPP3, PLSCR1, PMF1, POGZ, POLR1G, POU3F2, PPARD, PPARG, PPARGC1A, PPP1R13L, PRCC, PRDM1, PRDM14, PRDM5, PRKAA1, PRKCA, PRKCD, PRKD1, PRKD2, PRMT2, PRNP, PRRX1, PSMA6, PSMA7, PTCH1, PTGIS, PTTG1, RARA, RBFOX2, RBM14, RBPJ, RCOR1, RCOR2, REL, RELB, RERE, REST, RFX1, RFX5, RFX8, RGCC, RIPK1, RIPK2, RIPK4, RNF10, RNF4, RPS27A, RREB1, RUNX2, SALL1, SALL4, SF1, SGK1, SIAH1, SIK1, SIM1, SIN3A, SIRT1, SIX2, SIX4, SIX5, SKI, SKOR1, SLC2A4RG, SMAD2, SMAD3, SMAD6, SMAD7, SNAI1, SNAI2, SOX12, SOX17, SOX4, SOX6, SOX9, SP1, SP100, SP3, SRCAP, SREBF1, SRF, STAT3, STAT4, STAT5B, STAT6, STK4, SUB1, SUPT3H, TAB2, TACC1, TADA2A, TAF1C, TAF4, TAF6L, TBK1, TBL1X, TBPL1, TBPL2, TBX18, TBX2, TBX20, TBX3, TCEA2, TCF25, TCF4, TCF7L2, TCFL5, TEAD1, TEAD2, TEAD3, TEAD4, TEF, TFAM, TFAP2A, TFAP2C, TFAP4, TFB1M, TFCP2L1, TFE3, TFEB, TGFB1, TGFBR3, TGIF1, THBS1, TICAM1, TLE1, TLR9, TMEM229A, TNFAIP3, TNFSF18, TNFSF4, TRAF2, TRAF3, TRAF5, TRERF1, TRIB1, TRIB2, TRIM22, TRIM25, TRIM31, TRIM32, TRIM62, TRIM8, TRPS1, TSC22D2, TSC22D3, TSHZ1, TSHZ2, TULP4, TWIST1, TWIST2, TXN, UBC, UBE2I, UBE2V1, UBTF, USF2, VEGFA, VEZF1, WDR11, WNT5A, WT1, XBP1, YAP1, YBX1, YEATS4, YWHAZ, YY1, ZBTB1, ZBTB16, ZBTB17, ZBTB20, ZBTB35, ZBTB38, ZC3H12A, ZEB1, ZEB2, ZFAT, ZFHX3, ZFHX4, ZFP36L1, ZFP36L2, ZFPM1, ZFPM2, ZHX2, ZHX3, ZKSCAN3, ZKSCAN5, ZMYM2, ZMYND8, ZNF18, ZNF217, ZNF225, ZNF250, ZNF274, ZNF280D, ZNF281, ZNF292, ZNF302, ZNF311, ZNF367, ZNF384, ZNF423, ZNF436, ZNF438, ZNF446, ZNF449, ZNF496, ZNF518B, ZNF521, ZNF628, ZNF668, ZXDC

Column: 12864_2016_3077_MOESM2_ESM.xlsx-Sheet_S5-Unnamed_80
Genes (591): ABRA, ABT1, ADAM8, ADNP, ADNP2, AFF1, AFF4, AHR, AHRR, AIM2, AKNA, AKT1, ANKRD42, ANXA3, APBB2, APEX1, ARHGAP35, ARHGEF2, ARID3A, ARID3B, ARID5A, ARID5B, ASPSCR1, ATF1, ATF3, ATF4, ATF7IP2, ATMIN, BATF3, BAZ1B, BAZ2A, BCL10, BCL11B, BCL3, BCL6, BCLAF1, BCOR, BHLHE40, BHLHE41, BMAL1, BNC1, BRD3, BRD8, BTAF1, BTG2, CACTIN, CAMK2A, CARD11, CASZ1, CC2D1B, CCND1, CCND2, CCND3, CD19, CD40, CDCA4, CDCA7, CDCA7L, CDK5, CDK7, CDK9, CDKN2A, CEBPB, CEBPD, CEP162, CERS5, CFAP20, CFLAR, CHD4, CIB1, CIRSR, CITED2, CITED4, CLU, CMIP, CNOT7, COMMD7, CREB3L1, CREBBP, CREBRF, CRTC2, CRY1, CRY2, CSRNP1, CTBP1, CTCF, CTDP1, CTNNBIP1, CUX1, CYLD, DAB2IP, DAP, DBP, DBX1, DDX3X, DEAF1, DEDD2, DGKQ, DIDO1, DLX2, DLX4, DMBX1, DYNC2I1, DYRK2, E2F1, E2F3, EBF4, EDEM2, EEF1A1, EGLN1, EGR1, EGR3, EHF, ELF2, ELF3, ELF4, ELK3, ELK4, ELOA, ELOB, EMX1, ENC1, ENO1, EP300, EPAS1, ERG, ESR1, ESR2, ESRRA, ETHE1, ETS2, ETV2, ETV3, ETV3L, ETV4, ETV6, EYA2, FBXW7, FER, FHL2, FLNA, FOS, FOSB, FOSL2, FOXA2, FOXC1, FOXD1, FOXE1, FOXF2, FOXG1, FOXJ1, FOXJ2, FOXJ3, FOXK1, FOXK2, FOXO3, FOXO4, FOXO6, FOXP2, FOXQ1, GAS6, GATA6, GATAD2A, GATAD2B, GBX2, GLI1, GLI3, GLIS2, GPBP1, GRHL3, GTF2A1, GTF2H1, GTF2H5, GTF2I, GTF2IRD1, GTF3C1, GTF3C2, HCFC1, HDAC5, HDAC7, HES1, HES2, HES3, HES4, HES6, HEY2, HIC1, HIPK1, HIPK2, HIVEP1, HIVEP2, HIVEP3, HLF, HMBOX1, HMG20A, HMGA1, HMGA2, HNF1B, HNF4G, HNRNPD, HNRNPK, HOXA1, HOXA2, HOXD1, HR, HRAS, HSF1, HTT, ICAM1, ID1, ID2, ID3, IKBKB, IL1B, IRAK1, IRAK2, IRF1, IRF7, IRF9, IRX4, ISL1, IWS1, JAZF1, JMY, JUN, JUNB, JUND, JUP, KAT2B, KAT5, KAT6A, KAT8, KCTD1, KDM1A, KDM5B, KLF10, KLF11, KLF12, KLF13, KLF14, KLF3, KLF4, KLF5, KLF7, KLF9, L3MBTL1, LBX2, LCOR, LDB1, LEF1, LHX1, LHX4, LIF, LITAF, LMO4, LMX1B, LRP8, LZTS1, MACROH2A1, MAF, MAFF, MAFG, MAFK, MALT1, MAPK10, MAPK11, MAPK3, MAPK9, MAZ, MBD1, MDM2, MECOM, MED13, MEF2C, MEF2D, MEIS1, MEIS2, MET, MGA, MID1, MLX, MMP14, MNT, MNX1, MRPL36, MSX2, MTA3, MTDH, MTPN, MXI1, MYB, MYBL2, MYC, MYNN, MZF1, NAA15, NAB1, NAB2, NACC2, NCOA6, NFAT5, NFATC1, NFATC3, NFATC4, NFE2L3, NFIA, NFIB, NFIC, NFIL3, NFIX, NFKB2, NFKBID, NFX1, NFYA, NFYC, NOCT, NOD2, NPAS1, NPAS2, NR1D2, NR2C1, NR2F6, NR3C1, NR4A2, NR4A3, NR5A2, NR6A1, NRF1, NTRK1, ONECUT3, ORAI1, ORAI3, OSR1, OTULIN, OVOL2, PAX3, PAX6, PBX4, PCGF2, PELI1, PER1, PFDN1, PFDN4, PHC2, PHF20, PHF8, PHOX2A, PHTF2, PITX1, PKNOX1, PLAGL2, PLPP3, PMF1, POGZ, POLR1G, POLR2E, POU5F1B, POU6F1, PPARD, PPARGC1B, PRCC, PRDM1, PRDM2, PRDM5, PRKAA1, PRKCA, PRKCD, PRKCE, PRKCZ, PRKD2, PRMT2, PRNP, PSMA7, PTCH1, PTEN, PTHLH, PTTG1, PTTG1IP, PURA, RARA, RARG, RBCK1, RBFOX2, RBL1, RBL2, RBPJ, RCAN1, RCOR1, RCOR2, RELB, RERE, REST, RFX1, RFX3, RFX8, RIPK1, RIPK2, RIPK4, RNF10, RNF19A, RNF4, RORA, RORB, RPS6KA1, RPS6KA4, RPS6KA5, RPTOR, RREB1, RXRA, SALL1, SALL4, SATB2, SCAND1, SCAND3, SCARF1, SCMH1, SETD6, SIAH1, SIGIRR, SIK1, SIM1, SIN3A, SIRT1, SIX1, SIX2, SIX4, SIX5, SKI, SKOR1, SLC2A4RG, SMAD3, SMAD6, SMAD7, SNAI1, SNAI2, SNAI3, SNAPC2, SOST, SOX11, SOX12, SOX13, SOX17, SOX21, SOX4, SOX9, SP1, SP100, SP140, SP3, SP4, SP8, SPEN, SPHK1, SRCAP, SREBF1, SRF, STAT1, STAT4, STAT5B, STRN3, SUPT3H, TAB2, TACC1, TADA2A, TAF1B, TAF1C, TAF4, TAF6L, TARDBP, TBK1, TBL1X, TBPL1, TBR1, TBX15, TBX18, TBX2, TBX6, TCEA2, TCF20, TCF25, TCF3, TCF7L2, TEAD1, TEAD2, TEAD3, TEAD4, TEF, TERF2IP, TFAP2C, TFAP4, TFB1M, TFEB, TGIF1, THBS1, TICAM1, TLE1, TLE4, TLR9, TNFAIP3, TNFRSF10A, TNFRSF11A, TP53, TRADD, TRAF2, TRAF3, TRERF1, TRIB1, TRIM14, TRIM22, TRIM25, TRIM26, TRIM28, TRIM31, TRIM38, TRIM52, TRIM62, TRIM8, TSC22D2, TSC22D3, TSC22D4, TSHZ1, TSHZ2, TUT4, TWIST2, UBC, UBE2I, UBE2V1, UBTF, URI1, USF1, USF2, VAV1, VDR, VEGFA, VEZF1, VSX1, WWP2, XBP1, YAP1, YBX1, YWHAZ, YY1, ZBTB1, ZBTB20, ZBTB35, ZBTB38, ZBTB48, ZC3H12A, ZFHX3, ZFP28, ZFP36L1, ZFP36L2, ZFPM1, ZHX1, ZKSCAN5, ZMYND8, ZNF133, ZNF19, ZNF217, ZNF219, ZNF263, ZNF267, ZNF274, ZNF292, ZNF345, ZNF354A, ZNF367, ZNF398, ZNF423, ZNF438, ZNF446, ZNF467, ZNF496, ZNF514, ZNF518B, ZNF611, ZNF615, ZNF616, ZNF665, ZNF668, ZNF696, ZNF726, ZNF770, ZNF782, ZNF836, ZRANB2, ZSCAN18, ZSCAN22, ZSCAN30, ZSCAN4, ZXDC
